Paper: PMC8297461
Source: Rummagene, which extracts columns of genes from supplementary tables. Genes are given as human symbols even where the study used another organism, and not in the table's order.

Column: MSB-17-e10305-s003.xlsx-Subtype_Examples-Gene
Caption: the appropriate subtype, which is also the case with other examples mentioned (see Dataset **EV4**)  Dataset EV4  Click here for additional data file
Genes (22): ADRB2, ADRB3, BRCA1, CALM1, CBS, CCR5, CD248, CP, CXCR4, LGALS4, PABPC1, PABPN1, PLXDC1, PTEN, RASD2, SUMO1, TP53, TPK1, TPMT, UBE2I, UBE4B, YAP1

Column: MSB-17-e10305-s006.xlsx-Study_Summaries-Gene
Caption: 28 studies covering 6,291 positions in 30 proteins across nine species (Fig 1A, Dataset **EV1**)  Dataset EV1  Click here for additional data file
Genes (21): ADRB2, BRAF, BRCA1, CALM1, CBS, CCR5, CD248, CP, CXCR4, DBR1, LGALS4, MAPK1, PABPC1, PTEN, SUMO1, TP53, TPK1, TPMT, UBE2I, UBE4B, YAP1
